Paper: PMC12315878 (part 2 of 13)
Source: Rummagene, which extracts columns of genes from supplementary tables. Genes are given as human symbols even where the study used another organism, and not in the table's order.

Column: Supplemental_Table_S12.xlsx-Random_Subsets-Set_1
Genes (2279): HSPH1, DLX1, RHEBL1, SLC13A3, PIP5K1A, BCL2L15, ARHGEF12, DDN, AK1, ROBO4, TRIM36, DCAF8, NR2C2AP, RANBP3, CCNC, NACA, ZNF544, SIRPB2, MNS1, EVI2A, ABCG4, SPON1, PAPOLB, FRMD6, DAZAP2, RASGRP3, CX3CL1, KIF2C, ASB6, FAM78B, SPINK2, NANOG, AKAP8L, HAS2, LRRN2, FCHO1, PLK2, RBP7, LGI2, ENTPD5, AGAP9, SMG1, DENND1C, SRBD1, ENOPH1, TRIM69, GMPR2, CHRDL1, BRD7, SIGIRR, GPR156, HTRA4, SRP68, LRRC40, GREB1L, LBH, HTATSF1, WDR82, ERF, GLIPR2, GPR137, GLP2R, CCDC78, MOSPD2, EIF2S3, RFC2, HAUS8, VPS37C, AGBL3, SETD3, DAZAP1, PLAUR, SLC12A7, DMKN, FAM149A, P2RX7, GAL3ST1, GRIN2C, A2M, CPN1, TEK, CAMK2B, TSPAN8, MFAP3L, DOCK3, C12orf76, ENTPD3, MBD3, STK32C, IFT172, LUC7L, SNX22, NLGN1, ATP6V0E2, FAM107B, GRN, PXK, POLH, ITPKC, ZNF678, EPB41, QSOX2, NAPA, HRK, ETV1, PAIP2B, NCS1, CSPP1, RASAL1, PSMD10, BAIAP3, TCF25, FOXJ2, C5, STRADA, GABARAPL2, TSPYL4, PIGQ, CHL1, VANGL2, GRIN1, EVI2B, ZNF772, COL4A3, MEX3D, RNF125, ZC3HAV1, AMBRA1, UNC13A, PRRT1, CFAP263, CSNK1G2, CHODL, HAMP, ZIC2, LCP2, NUDT16, SPACDR, APC2, LNX2, HSD17B6, SLC29A1, CACNA2D3, ITPR2, VPS4B, MTMR12, SKIC8, RLF, WDR17, PUF60, GNRH2, PSMA2, IPO5, ADAP2, TMEM144, ADAMTS14, PSPN, MOSPD3, SYT2, RNF157, VAMP1, SHANK2, PCDHB9, SGMS1, NEFM, PLA2G4A, GRK6, GLRX, SNRNP35, WRNIP1, GABRG2, CDHR3, PPARA, B4GALT6, DNAH5, ZNF517, STK3, CAPRIN2, TCTN3, SYTL5, SDC2, ADORA3, GSS, ZNF280D, NRSN1, KCP, SRRM3, BIVM, ABHD3, PDCD1LG2, ELOVL5, PHPT1, FLI1, ARPC1A, TTYH1, COPS8, FRMD8, PES1, DRP2, ERCC1, CDC42EP3, TOPBP1, PLCH1, USP32, SLC30A4, CSNK1E, EFEMP1, PPP1R9B, WASF2, ZNF320, ZNF382, ZNF586, LRRFIP1, ORAI3, GDNF, RUNX1T1, ZCCHC3, CNRIP1, ZNF706, TBL3, SIGLEC10, NOXA1, GALNT3, PDIK1L, FABP7, CSE1L, PIK3AP1, MED13L, UBE2D2, SLC8A3, SBF2, TRIM38, FARSA, FKTN, ANO8, NDOR1, SPATS2L, ZCWPW1, FMN2, B9D1, ATP6V1D, ZNHIT2, SPMIP8, TJP1, KIDINS220, ZHX2, SREBF2, ZCCHC9, RAB3B, ATAD2, MPDZ, USP19, TEX101, CYFIP2, CDC42EP4, TSC2, SMTN, PRDM16, NME2, TNRC6C, CLEC2D, LRFN3, KCNN4, LY75, GZF1, MYL6, LDHAL6A, BATF3, TASP1, GLDN, HPS5, FEM1C, ZNF311, PLEKHO1, SF3B4, HS6ST1, PRKAR1A, C14orf93, DFFA, SIRAL2, TSPAN16, TGOLN2, RFX5, NOTCH1, NME1, CAMK1G, CBX5, B4GALNT3, TRAF3IP2, MAPK4, CD302, AXIN1, BGLAP, SERPINF2, ZNF207, UNC13D, PCGF5, SYNGR2, RALGDS, TMEM9B, MCM6, CRYAB, CACNA1D, PTK2B, EHMT1, GGT1, ZBTB7B, MORN4, USP46, CADPS, NBEA, SLC75A1, CD180, ARF6, ARHGEF18, GLMN, RGS5, IFT81, KIF3A, KIF5A, ZNF143, CYB5D2, ZNF777, FAM131B, SGSM1, CARD8, SSBP3, RAPGEF4, ZNF608, EIF4A1, GCLC, PREP, CD226, DENND4A, EXTL1, COL25A1, RNASEL, MND1, EFNB2, NAE1, ATF1, STARD10, SSTR2, C3orf70, TSSC4, BAG4, FBXO42, MFSD6, MFNG, MAP4K2, JSRP1, PALM3, ENOX1, U2AF1L4, SYT16, MAFG, BNIP1, CDCP1, RNASEH2C, DCTN5, CAPG, PSMD9, CTXN3, PDE1A, LRRTM2, AFTPH, RANBP1, C22orf31, EML3, ELK3, TTC29, FABP3, GRAMD4, MAGIX, KDM4B, CNTNAP5, HKDC1, N4BP2, SACK1H, ECD, F11, FAM194C, NAB2, CELF5, FBXL19, ELAVL1, MARVELD1, KIF25, MDGA1, CLSTN1, CACNG2, LYST, OLFML2A, SCARB1, PPP1CA, PPARG, APOL2, RBX1, KCNH7, SLC29A3, LZIC, NHSL1, MTR, METTL3, PLS3, PFKM, DEF8, DACH1, PLXNC1, SLC7A11, GDA, FLT1, SAMD15, FEN1, ARHGAP42, RXRG, RAB13, RDX, PSMC1, APP, PTGIS, ESRP1, MORF4L2, ITGA7, ZNF526, TGFB2, CBX3, GNAL, UCHL1, NPHP4, RNF208, NFYA, FRMPD4, ORMDL3, ENTREP1, GALNS, RFX3, PLEKHM1, NUP93, DAPL1, IMPACT, POLD1, OCA2, PRLHR, TMEM231, SHOC2, PSMG1, ZEB2, TGFBR2, RET, GSK3A, SSX2IP, KBTBD3, DGKE, HSP90AA1, HMGCS1, FNDC5, TMEM220, SPOCK3, TSPAN13, LRIG2, HGSNAT, ARHGAP8, ARHGEF2, UBE2Q1, UBE2K, FBXO36, CCDC6, PCDHGA1, APBB1, SAMHD1, ADISSP, FCGBP, UBN1, CRTC3, PTGS1, GRINA, RS1, KDM5A, GABRA1, CKAP2L, TTC17, PICALM, MED30, EFHB, TPCN1, CALN1, ULK3, NLGN2, ATP8A1, DOCK8, HCFC1R1, DZIP1L, TECPR2, GPC1, ZNF592, POLR2A, PCLO, SLC30A10, DICER1, DCUN1D1, SLC26A9, MKKS, VPS16, SEC14L5, CDC50A, PIKFYVE, RGS6, NUCB1, FADS6, IP6K3, PTPN9, ING1, IFI30, ABI3, KCTD21, CPE, HORMAD2, OLFML3, ZNF385A, WASF3, ACAP3, SRSF2, UBFD1, SYT9, FAM184B, EIF3B, GPR3, SLC26A4, P2RY1, GMCL1, CCDC150, GPR84, DOCK11, BICD2, THAP9, UGCG, SPPL3, TIPE2, DYNLL1, CCDC25, RPUSD2, PPP3R1, CFAP96, RCL1, MOV10L1, STUB1, ARHGAP30, PGBD1, NEIL1, UPP2, NKD2, FILIP1, CHMP7, MORC4, KDM2B, ARHGEF17, C4BPB, ADAM23, CDK16, MFSD11, ELOVL3, DPEP2, ACTB, PTPRN, FOXRED2, TNRC6A, PLCD1, TGFBR3, MYO1B, SYNPO2L, DLL3, TMEM222, PRPF6, CABP1, PDE1B, TRMT6, PRICKLE3, DOCK4, PRKCE, ADA, MRO, C1QB, EIF3J, SYN2, RDH12, ZNF521, BANK1, ALCAM, PTH2R, PLEKHA1, ARSG, LHFPL5, PAQR7, MAST4, MYT1L, IFI35, PLA2G15, MFSD1, B4GALT4, SYCE1, SLC43A2, S1PR3, GPCPD1, TRPV2, NR1D2, VSTM2B, TSPAN1, DCAF16, ZFP36L1, ARHGEF40, PFKFB4, FBXO39, TP53I11, SIRAL1, SENP1, MFGE8, PLEKHA4, GPR132, STEAP1, HSPA12A, DCTN3, RHPN2, RIMS3, TNS3, TCTN2, GBP3, XRCC6, GABRB3, MTNAP1, UBE2O, RABAC1, CKAP4, SRSF12, CDK2AP1, SAP18, CCND1, LYPD6B, PDZRN3, PRR4, TMBIM4, TACC3, FOXP2, WDR76, REV3L, PRCD, CNPY3, TLE4, ST7, HAUS3, KCNH1, CHST9, LTBP3, DNAJC6, MED19, VPS53, MAP3K6, PAQR6, JAK2, ZC3H6, ICA1, MVD, ST6GALNAC4, CTU2, MPP2, USP3, PPIL6, PAK2, DGCR2, BCL11B, EXOC4, KIAA1586, AKAP7, PRNP, EPS15, CCDC28A, CSMD3, HNRNPC, PCSK6, RNPEP, MYCN, CLCF1, LSP1, SSR2, GSTM3, CCT3, DOCK10, YTHDF1, RAD50, NUDT15, PPP1R7, GTF3A, BAMBI, RHOD, APTX, RALGPS2, KCNQ1, TIGD5, BFSP1, MAG, ATP6V0A4, CLTC, SNX17, KCNK6, GAB1, SLC41A3, CMTM6, SEC11A, ZC3H4, FSTL5, KIF18B, PPAN, C1orf162, PPFIA4, GEMIN8, FYCO1, ABCB9, NELL1, NPTX1, AGPAT2, TUBA1C, SLTM, PTBP2, CD58, MANSC1, MYO6, SYDE2, SLC27A2, GAL3ST2, DRC4, MPDU1, HK2, PTN, LDLRAD3, TPPP3, TMEM132B, TICAM2, GNAI3, CHURC1, KIF3B, PSEN1, SIRT7, WDR81, SPCS2, MANEAL, HECW1, MGST2, FES, ZFYVE16, GAN, PDE9A, BRDT, TIGD4, EPSTI1, CD82, CDR2L, RBM19, PSD2, BMP7, PKD1, CREG1, SRCAP, KCNQ2, KCNIP2, TCF20, ANXA5, TTC21A, IFITM2, ADIPOR2, JARID2, ARF1, SMYD4, TSPAN15, LGALS9, TBC1D22B, GBP7, GNB1, TMEM44, BBOX1, CYTH1, CALHM1, PEG3, SORBS1, SLK, MGAT5B, SCARA3, FLNB, CAPN11, EPHA3, PUM2, PLCL2, FBXO31, PHTF1, SLC27A1, KLHL25, CACNG6, IPO7, URGCP, FADS1, GRM7, LRRC2, GARIN1A, PCDHA13, ZNF589, DGKI, POP4, EML2, PTPN5, CNTN5, JUP, EGFR, SLC46A1, MEF2A, GADD45A, SOX9, PCP4L1, SRP14, SHBG, FOXF2, POLR2K, SECISBP2L, ZNF500, ZBTB41, IFFO1, SP1, HDAC3, AHCYL2, CD72, TNFRSF10B, P2RX5, PSMG4, TRAF5, ALDH3B1, RAB11A, DAPK1, LRPAP1, C21orf91, AGGF1, ZNF189, CCDC47, SH3BP5, UROS, EI24, RIPK1, NCKIPSD, HS6ST2, STX1A, BMP8A, RGMA, LFNG, EEF1D, RNF167, THOC1, MYOT, ARL4D, PTPRO, IL1RAP, EIF6, DACT1, KLHL29, TMOD2, VPS37A, STRADB, SHC2, SOX15, CCND3, SMARCA4, ARMC9, PKD2L2, SLC40A1, MMP16, DSTN, CKAP2, COL4A1, ADAM17, UFSP2, PLEKHB2, AMPH, DCAF11, RIT1, SUMO3, RETSAT, MADD, ACAP2, NAA16, IER5L, INHBC, SLC22A23, SEMA4B, CBY1, MMP21, PTPN1, PARP9, ZSWIM6, FOXC1, BAALC, RCN3, PARP3, ZDHHC7, ACYP2, AP4M1, HGF, SLC1A1, ENG, SOX4, TMEM150C, TRAPPC5, USP51, REEP1, SLC23A2, PEX10, CHD5, SEL1L3, TNNC2, RAB4B, CAND2, KCNC4, LRP8, PFN2, FOXN2, ZC3H13, CDC27, SIK3, SNRPD2, SLC5A5, PRUNE2, ARG1, SYNJ2, SOX10, CASP5, LMBRD2, TFE3, PLCXD3, L1CAM, KPNA2, LHFPL4, MRAP2, RGS19, MTUS2, TIMP3, OPCML, MBOAT1, KCNQ5, CELA2A, CELF2, TUSC3, NAA38, AQP7, CSNK1D, CRMP1, ABCA2, RABGGTA, LGR6, LMTK3, DORIP1, TP53I13, NME5, STAU1, DCDC2, CYP4Z1, UBXN6, PLEKHA7, SATB1, R3HCC1, GEMIN5, SLC22A10, DRD4, ZNF721, FOXH1, HSD11B2, NEGR1, BRPF3, RNF13, TRIM46, PPT1, CNTN4, PXDN, CLIC4, PRPSAP1, SULT4A1, MTF2, SLC2A6, LGALS3, MYOM1, CCT8, SERPINI1, LMBRD1, RNF175, RIMS1, MPPED2, VPS37B, SDC3, WDR18, CAPZA2, CAND1, DOCK1, ACTR6, GPR135, ARHGEF10L, GOLGB1, ZNF282, STX16, LSM4, TMEM134, TMTC4, SLC2A14, RABL2B, NUP62, LSM7, RAB33A, CCDC15, KCNE3, SAP25, FARSB, SRPK2, TANK, PLEKHG4B, MEGF11, CEP63, CYP7B1, SLC38A7, MAP1S, LGI3, METTL1, GNA11, NNMT, RPN1, SH3BP2, PPP1R3B, STK24, VPS28, NTRK2, P2RY6, CEP15, DCAF15, TRIM21, NCKAP5, POLR3B, ZSCAN5A, PIGM, DOK4, KHDC1, CEP250, TBC1D20, ZNF148, SLFN5, NFASC, UBAC2, RAB37, SCRN2, TRIOBP, WDR83, CALCOCO1, VIM, TTC23L, TOP3B, ANKRD13A, HTR2A, PAFAH2, PRPF8, ATP1A3, MAN2B2, FZD3, ATXN1, DYSF, TNR, WDR59, IL15RA, MGAT3, AP1M1, KCNJ11, TMTC1, CSF3R, COL16A1, ARFIP2, TULP2, NGF, IFT46, SLC35A2, NINJ2, HFE, CXCL14, PPP1R16B, SMPD2, FUBP1, ZNF235, TEX15, IL1B, TLCD1, YPEL2, MOV10, LPAR6, TSHZ2, E2F3, NAPEPLD, TEAD3, DFFB, SET, IKBKE, OR14I1, RNF220, DAB2, DDB2, ATAD2B, MAGEF1, TCTA, KCNG1, ZNRF1, PDZD2, ABHD1, RIPPLY2, RAB15, NUDT16L1, BCL11A, STXBP5L, IGSF11, SNRNP200, ANGEL1, RAB35, ENPP6, NEURL2, MBD1, RSPRY1, ANAPC16, DPP9, MT1F, DDX1, RUVBL2, SLC22A15, TOE1, NQO2, NUFIP2, PATZ1, PAFAH1B3, WNT2, CPLX1, VSX1, CEP350, MKS1, CCRL2, ARMC6, INO80D, AGAP2, RNF130, MAMDC4, GREM1, NLRP12, NEK10, CC2D1A, PHKG2, EVL, SOX5, C2orf72, NAPSA, ELAVL3, HNRNPA0, PCDHGC3, GRHL1, IQUB, CPXM2, ARID4B, TMEM59, SUSD3, TFEB, CDH4, LIN7A, SCD5, POU2F1, TMEM39B, CLEC12A, ATP1B2, SLMAP, LAMC1, KCNJ5, ISY1, DAGLB, SPAG7, SORCS3, ILF3, TAC4, EYA2, VMA22, UBE2T, LTBR, SULT1A1, TSNAXIP1, KLHL4, GPR83, STK35, REEP2, RBM34, AP3S2, XKR6, KCNB1, PJA2, PACS1, TLR6, CHADL, ADAMTS3, RNF112, PRDM11, RGS9, DDB1, NCKAP1L, PCDH7, PTGIR, CD7, JPH3, MRI1, EEF2K, NPY5R, NFKB2, SDS, ZMIZ2, TM2D2, NAA40, PPP2R2B, EIF4B, FBLN7, SIRT6, SGSM3, LRFN4, DLK2, PCDHAC1, ANAPC11, RELT, GPD1, SOX17, PAWR, GOPC, CPNE7, CTSS, CA10, DNMT3B, PRSS48, SYNGR1, DUSP26, STMN2, KIF4B, SPPL2B, SPATC1, GJC1, WWC1, GTF3C3, CMBL, EML4, NOL10, EPM2AIP1, TRIM3, TAGLN, DTX2, RBM38, AZU1, RASSF4, PPP1R3G, SHF, COPZ2, CYP19A1, C1orf54, SPDEF, TM9SF1, HECTD2, CAMTA2, NKAIN4, SLC17A9, TRIM2, RBFOX3, TMED3, HCN3, PON3, MED10, SNCB, ASPA, CXXC1, FBXO9, PPP1R11, SLC27A5, SUPT3H, GTF2F1, RAB11FIP2, SEMA3A, EIF3L, TRIM59, SLC30A3, STRBP, UCHL3, CA9, PLCE1, OAF, DCHS2, NOX5, NGDN, RNF207, FGFR1OP2, MYCBP2, ATP2B2, ALPK3, PRR3, PFDN5, B3GAT2, NCAPG2, ID1, ZNF397, CLDN7, CYP46A1, KCNK1, CNIH4, MXD4, ZNF75A, MRFAP1, HNRNPH2, APBA3, DNAL4, CLK2, GNAI1, PLP1, SYTL2, PIWIL1, PYY, PPP1R15B, KIF22, RHBDL3, IP6K2, CDKL5, CCL27, TAS1R1, ASNS, LIAT1, ATXN7L1, PDLIM4, UBE2E2, UBE2D1, KCNMB4, EIF2B5, VEPH1, TMCC3, HAUS2, ALG1, NOC4L, CACNG3, CA14, MID1, KCTD20, CDH24, AANAT, TBC1D17, PSME2, CNN2, NFKBIZ, CMYA5, RALGAPB, NR4A2, DGKA, DNAJC14, PPL, IVNS1ABP, MEIS3, CA8, FAU, LRSAM1, FOXK1, FBXO44, HIPK3, TIAM1, GABPA, DDX60, AGL, LRRFIP2, CDK5RAP2, SIAH1, ACTR2, MEA1, RAB9A, C11orf24, ACER3, PIK3R1, ZDHHC8, SLC16A5, SCUBE2, KIF21B, CDK17, NWD1, PCBP3, LY86, IL12A, NUP214, RASL10B, CKLF, HSF5, UEVLD, MYO15B, INPP5J, OR2T11, EPS8L2, AQP5, ADAMTS1, TNFAIP2, ZNF804B, WDR93, ADAMTS10, FCHSD1, DENND4B, NEFH, TNFRSF25, EPHA10, SHISA5, TLE2, NECAP2, NADSYN1, PTPRZ1, PGM2, TSPAN4, TREH, ELMO1, OCM, RRP7A, RABEPK, ITGA6, ADCY2, COL10A1, RANBP6, SEC16A, AK5, CHIC2, KLHDC8A, EBAG9, CTDSP2, COL27A1, TDRD9, SLC22A25, APBB1IP, ANKFN1, KATNA1, ENTPD2, APOC1, FGF14, IQSEC3, FAIM, HIPK2, CREB5, COL1A1, DPCD, HS2ST1, PIK3CD, DPT, BEGAIN, HDAC10, RCCD1, PPP3CB, JAM2, ATG10, RPGRIP1L, CXCR4, ZNF786, PCDHGB5, CDR2, BSCL2, RIBC2, ST3GAL4, CADM1, CHRD, SLC4A10, NAGLU, IQCB1, EIF5, ANKRD44, SPI1, ZFR2, EMID1, TSPAN14, MAPT, QRICH1, SNRPB, ZBTB24, DSCAM, TPP2, PNMT, SEC61A2, LRRN1, SPATA4, VMO1, PTAR1, TGFBRAP1, PYDC1, KLHDC8B, FZR1, CD68, GNB1L, RHEB, MADCAM1, GDPD5, MAP7, FBXW5, PCDHB5, ARL11, DLX5, HUS1, FCER1G, HCST, ZNF133, DMXL2, NFXL1, UBE2E1, E2F6, GLT8D1, SNAP25, MON1A, CDYL2, ATF3, RXRA, SV2B, HSD11B1, GLI2, GFAP, CHAF1A, TRIM56, RALBP1, ZNF575, KLHL3, SEZ6L2, KCTD15, GPR107, INTS4, WDSUB1, TMEM59L, VSIG1, IFNGR2, ALKBH2, SPHK1, SH3GLB2, CDCA8, SERPINF1, GOLT1A, ENHO, AMIGO1, RNF10, WNT2B, TFCP2, C14orf132, CHMP6, MAPK1, SLC38A12, P4HA3, UBE2L3, TP53INP1, ADCY5, COLEC11, ATG5, TARBP1, CAP1, CEP78, MED12L, FIG4, TUB, AEBP2, IMP4, SLA, TAC1, NLRP2, PSMD2, GDF15, NAV3, RNF26, LCMT1, C3orf22, CR1, ENTREP2, BEST3, ST3GAL6, MYO16, SNAI3, FERMT1, SBDS, NFKBIE, CNPY2, SERPINE1, POLD4, GARNL3, MEPCE, ZNF697, SUMF2, ZNF621, THOC7, FAT1, FMN1, PELI2, EPHX1, GNL2, CCDC149, CSTPP1, DGKG, SLC35E1, ULK1, ARRDC5, NDRG2, C8orf34, TMEM67, TXNDC16, CASQ1, VSTM2A, SLC11A2, RASA3, RUMY4, PRRG1, CABIN1, LRTOMT, GALNT7, TRAPPC10, TMC8, UBASH3B, RAC1, OSCP1, CTTNBP2, SCD, NPAS1, C2CD2L, PNO1, KCNMB1, PPP3CA, ROBO2, LHFPL3, LRIT3, MED20, ZNF821, MMP17, TTC1, ARL5C, DEAF1, LGALS1, TTC13, ADIPOR1, TOM1, SPTBN5, FAM171A2, FAM135B, INPP4B, TESC, MAPRE1, LRRC41, MX2, SGCD, SEC63, FAT3, ADAM28, STXBP2, ASPHD2, RYR1, NRP2, IGFBP4, TAF4B, AFF3, LTC4S, MAPK8, PROCA1, THAP5, KBTBD6, NTSR1, CTSA, THY1, CKB, GFPT2, DENND2A, SPATA13, ADAM11, FAM151B, BHMT, TNPO3, STK36, TRPS1, ANKRD13B, KCNK3, LINGO2, VASP, CLEC4G, WAC, ZFYVE27, ANKRD9, YIPF5, AP2B1, PPP4C, ASGR1, VPS35, MBTPS1, ZNF205, ITIH4, C5orf47, COLEC10, MVK, PLCG1, MTMR6, ANO6, RBM12, OXTR, MAN2A2, PDLIM7, BTG3, SRRD, XKR8, PARP10, TRIM41, COL13A1, PPP1R16A, ELN, SUV39H2, CYBRD1, FAM13C, LRRC1, POLR3A, PILRB, FMNL3, RNF32, PCMTD2, NTNG2, CLIP3, SGTB, DNAJC12, SLC1A3, ITGA2, CARD14, FERMT3, ABCA4, CALCR, ARHGAP23, USP49, LSS, PML, BRAP, ZNF410, ZNF627, TMCC2, MAP7D2, NRIP2, CLSTN3, DDX10, ATP6V0E1, YKT6, GPR27, BEND7, PCDHB13, EFNA3, DAG1, FAR2, DLG4, DYRK2, SLC9A5, HOMER2, PTDSS2, TDRD1, POLE3, SLC1A6, FRK, PDCD4, RPP21, AP3M1, GNAO1, CARNS1, ADD2, MAP3K13, MCF2L2, MAFB, ANO3, KLF15, MS4A4A, PHACTR1, GPATCH2, ZFAND6, FEZF2, KLHL10, KCNN3, KIFC2, FGF1, COL9A2, NGFR, WDR6, ANKRD11, LRRC8D, AASDHPPT, KLF11, VPS8, POLN, C21orf58, NOL4, NEK7, TRIM23, CD4, USP47, YAP1, APOC4, IREB2, IL34, UBE2G2, RARB, MATN4, TRPV4, NUP210, CACNA1A, ERMAP, NF1, TYRO3, LGR4, ADAMTS7, MPG, HAUS4, CCDC157, NME7, GSPT1, CYS1, INTS1, ZNF677, KLHDC9, CDH22, TYW1, GRM3, GAL3ST4, GALR1, FNBP1L, RABGAP1, PGLS, FGD3, ST6GAL1, CDKN1A, GRB2, CASP4, RTBDN, JRKL, PTPRG, LMO7, FAM76A, NRSN2, ST3GAL2, CCKBR, RFX1, ZNRF3, USP36, TNFRSF11B, ATXN7L2, RASGRF2, CEP170, TRAF3, ZNF562, ZNF79, GRB7, SNURF, IL17RD, INTU, TMED9, SRGAP3, ZNF778, THUMPD1, CELF1, ACOT12, SCN1B, KRI1, YWHAQ, ZDHHC12, UBIAD1, PMM1, PIGS, PPP1R3C, PTGR1, OLR1, WSB1, ARHGDIB, SIGLEC5, ZEB1, CSMD1, DOCK5, XPR1, RYR2, THNSL2, CACNG8, ANKS3, GAPDH, HNRNPU, GSTM4, TLR3, INPP5B, PDCD10, PRKD3, TLR1, NHS, ATP2B1, DLEU7, HYOU1, AMZ2, TRPV1, UTP14A, LRRC23, YIPF2, SLC6A9, INA, PSMB2, SLC16A10, PPP4R2, RHOBTB2, MAD2L1BP, ATP6AP2, CUTA, LIN37, STIL, KISS1, GPR88, USP42, MAPK7, ZCCHC10, HCRT, CNTN6, PPARGC1A, HYCC2, ZNF691, LIFR, DPP7, ABCG1, MAP1B, PAQR4, PAAF1, KLHL5, KIF12, PROM1, ZNF707, NRN1, AGBL2, TAGLN3, PARP8, TFDP1, REPS2, JAM3, ZNF671, EXPH5, LILRB3, DNM1, ADAM32, LZTS1, SLC39A14, CHRM3, HDAC11, PLEKHJ1, TSHR, TRIM65, DNHD1, PDE6B, TRAF4, CDK12, CETN3, KCNN1, ATE1, TSPAN3, ADCY1, TAF1B, NPAT, RAPGEFL1, CEBPD, LPCAT1, CDK10, TMEM176B, DNASE2, CAPN3, AUTS2, FDFT1, MOCS3, SLC39A13, EIF4E1B, TMEFF2, CEP164, RSAD2, MAGI3, TRIM73, STK32B, GATAD2B, EPHB6, AKTIP, UBXN1, GJA9, NRAP, TMEM38A, ARHGDIA, TPST2, B4GALT3, FBXO27, LZTS2, THAP7, FUT2, TOX3, LYPD1, WDR5, ZNF687, ZDHHC20, NASP, ZNF625, ARF3, ZNF30, C1QTNF3, GRAMD1A, CKS2, BTG4, DRD1, GGNBP2, ENOX2, FPR3, DNAJB2, MAPKBP1, HNRNPA1, CCNT1, TMEM91, NDST1, NACC2, SMARCC2, RAB3IL1, CORO1C, DOK7, SHROOM1, FZD7, CCDC43, SLC26A2, PDIA3, WDR12, DNAJB12, GOLGA8B, POLR2C, ACBD5, MT1E, PDE6A, USP7, NUP43, SMYD2, PWWP2B, DYNC1I1, IL1RAPL2, MAEL, XKR4, FZD8, WWOX, STARD9, ARHGEF19, ITGB2, EPS15L1, MDFI, STK11, ANKRD46, FSCN3, GPR137B, CACNB2, TMEM232, NKAIN3, ORMDL2, RNF166, TCEAL1, SEMA4A, CIMIP5, RIMKLB, SLC7A2, VEZT, COLEC12, CDC25B, CBLN2, AP1B1, ATP6V0C, HUNK, KBTBD8, CD46, NSMCE2, F13A1, RB1, ALMS1, INPP5E, ZFP90, CSF1R, GNG4, TIPARP, PTPN3, PRR5, GTF2IRD2, TBCD, RAB11FIP3, NR0B1, CIDEA, ADAM33, ABCA12, LRGUK, FBXW4, AMN1, ATP8B1, PSMD12, MCAM, FBXO21, TRIM54, ZIC1, TMIGD2, KCNS2, CIMIP2B, ADK, QNG1, LMO4, PDE4A, ZDHHC11, HDDC2, SNAPC4, SLC15A2, MMP2, RASSF7, NEK2, DCTN1, TSLIG1, WDR86, NPM2, IGFBP7, NEIL2, LGI1, ESR1, RAVER2, CDH9, TNIP2, DCST2, HOOK2, CA12, FAM89B, AS3MT, HMGXB4, KCNJ13, BARX2, TMEM130, ZC3H14, RGS7BP, CDK5R2, ZC3HC1, MYBPHL, GCNT4, DCAF4, SCCPDH, SLC9A2, RGS10, SLC19A1, FRMD5, GJB6, ACY1, PPP1R1A, WFDC3, SNTG2, FBLN2, CYP21A2, LLGL1, EIF1AD, PTGDS, CDC34, ARHGAP39, CACHD1, PDCD6IP, SPOP, CIRBP, PCGF2, CAPN2, SPAG8, KCNH3, SEMA6B, RPP14, MTUS1, TAF6, LYL1, UCK1, PRRT3, POC1B, RPGRIP1, MNAT1, C1RL, PSMF1, FBXL22, DEGS2, ZNF471, TBC1D13, DCTN2, MSI2, USP45, ITGB8, DOC2A, ANKRD35, TMEM26, SEC16B, AEBP1, PSRC1, VAPA, TTLL12, RECQL5, SNRNP70, BHLHE22, ABCC4, CDK5R1, KIF1C, TMEM63A, FAM184A, ZNF518B, AKR1E2, SAMD8, AWAT1, CRK, ZNF667, IZUMO1, FGL2, TTLL9, CROCC, PPARGC1B, FMNL2, LRRC55, ATP2A3, GLI3, DCUN1D2, DRC12, ZNF32, GSG1L, ZNF665, RIN1, ANKRD12, CINP, ZNF486, BOD1, TLN1, SLC12A8, TBL2, SLC15A5, ZNF141, COPS7A, FZD4, LTBP4, STX18, CNNM2, ATF7IP2, PELI1, NCOA6, IRF7, KNTC1, TSG101, UBE3A, HECTD3, FAN1, FBXL12, ZNF48, SNX19, RERE, EHBP1, QTGAL, KCNJ4, CCNYL1, ZRSR2, CTSH, ARHGAP26, GPC4, ACRV1, SCG3, FGFR3, SEC14L1, PBX4, SNRNP25, NT5E, STARD13, EDEM3, SYBU, ERBB3, AGER, PRKCB, UBAC1, LMO1, MARK3, RBM5, NRP1, ORAI1, PSEN2, ZFX, A2ML1, ZNF195, VAPB, NPL, QRICH2, SYCE2, NXPH2, TBC1D12, RECK, SACK1F, PGAP2, TRPC4, L3MBTL1
